Paper: PMC10776627 (part 2 of 2)
Source: Rummagene, which extracts columns of genes from supplementary tables. Genes are given as human symbols even where the study used another organism, and not in the table's order.

Column: 41467_2023_44380_MOESM4_ESM.xlsx-Suppl_Data_15_coloc_intersect-Unnamed_23
Caption: adjusts for confounding factors and tissue sample size (Methods, Supplementary Note 2 and Fig. **1**)  Supplementary Data
Genes (6): MEAF6 NCR3LG1 NPC2 PRSS23 SLC2A12 TBC1D8

Column: 41467_2023_44380_MOESM4_ESM.xlsx-Suppl_Data_15_coloc_intersect-Unnamed_27
Caption: adjusts for confounding factors and tissue sample size (Methods, Supplementary Note 2 and Fig. **1**)  Supplementary Data
Genes (50): ABO ADAMTS8 ADGRB2 AFAP1 ANKH ARHGEF12 CALD1 CAPZA1 CAV1 CAV2 CELF2 CHEK2 CLIC5 DAAM2 DLL1 EMID1 FANCA FER FERMT2 GAB2 GAS7 GLIS1 IFT54 LMO7 LMX1B LOXL1 LPP LTBP2 ME3 MYOC NR1H3 PLEKHA7 PRSS23 PRXL2A RPLP2 RSPO1 SEMA3F SLC2A12 TBC1D8 TCF12 TFEC THSD7A TMCO1 TNS1 TRIB2 TRIOBP TXNRD2 VPS13C WNT3 ZNF652

Column: 41467_2023_44380_MOESM4_ESM.xlsx-Suppl_Data_15_coloc_intersect-Unnamed_29
Caption: adjusts for confounding factors and tissue sample size (Methods, Supplementary Note 2 and Fig. **1**)  Supplementary Data
Genes (11): ABO AFAP1 ANKH CAV2 CTTNBP2 GAS7 LMX1B LPP SEMA3E TLCD5 TMCO1

Column: 41467_2023_44380_MOESM4_ESM.xlsx-Suppl_Data_15_coloc_intersect-Unnamed_30
Caption: adjusts for confounding factors and tissue sample size (Methods, Supplementary Note 2 and Fig. **1**)  Supplementary Data
Genes (12): ARHGEF12 CAV2 EMID1 GAS7 LMO7 LMX1B LOXL1 ME3 TMCO1 TRIB2 TXNRD2 WNT3

Column: 41467_2023_44380_MOESM4_ESM.xlsx-Suppl_Data_15_coloc_intersect-Unnamed_31
Caption: adjusts for confounding factors and tissue sample size (Methods, Supplementary Note 2 and Fig. **1**)  Supplementary Data
Genes (17): ARHGEF12 CAV2 CLIC5 CTTNBP2 GAS7 GCAT LPP ME3 MOV10 NPC2 NUCB2 SEMA3E SLC2A12 THSD7A TLCD5 TMCO1 TXNRD2

Column: 41467_2023_44380_MOESM4_ESM.xlsx-SupplData20_coloc_single_esGene-Unnamed_11
Caption: adjusts for confounding factors and tissue sample size (Methods, Supplementary Note 2 and Fig. **1**)  Supplementary Data
Genes (32): ABO AFAP1 ANTXR1 BICC1 CADM2 CALD1 CLIC5 COL11A1 COL8A2 CTTNBP2 GAS7 JAG1 LHPP LMO4 LPP LRWD1 MAP1B MECOM NUDT7 OXR1 PKIB PRKCE PTPRB SEMA3E SGSM2 TCF7L2 THSD7A TMEM181 TRIB2 TSC22D2 WLS YAP1

Column: 41467_2023_44380_MOESM4_ESM.xlsx-SupplData20_coloc_single_esGene-Unnamed_13
Caption: adjusts for confounding factors and tissue sample size (Methods, Supplementary Note 2 and Fig. **1**)  Supplementary Data
Genes (10): ANKH ATP5PF CADM1 EFEMP1 LMO7 LPP PIGC SMAD6 TXNDC8 YAP1

Column: 41467_2023_44380_MOESM4_ESM.xlsx-SupplData20_coloc_single_esGene-Unnamed_20
Caption: adjusts for confounding factors and tissue sample size (Methods, Supplementary Note 2 and Fig. **1**)  Supplementary Data
Genes (13): ABO ANGPT1 ANGPT2 CALD1 CLIC5 COL11A1 CTTNBP2 GAS7 SEMA3E SUPT3H THSD7A TRIB2 ZNF516

Column: 41467_2023_44380_MOESM4_ESM.xlsx-SupplData20_coloc_single_esGene-Unnamed_21
Caption: adjusts for confounding factors and tissue sample size (Methods, Supplementary Note 2 and Fig. **1**)  Supplementary Data
Genes (7): ABO ANAPC1 ANKH KLF5 LPP PIGC ZNF516

Column: 41467_2023_44380_MOESM4_ESM.xlsx-SupplData20_coloc_single_esGene-Unnamed_26
Caption: adjusts for confounding factors and tissue sample size (Methods, Supplementary Note 2 and Fig. **1**)  Supplementary Data
Genes (36): ABO AFAP1 ANGPT1 ANGPT2 ANTXR1 BICC1 CADM2 CALD1 CLIC5 COL11A1 COL8A2 CTTNBP2 GAS7 JAG1 LHPP LMO4 LPP LRWD1 MAP1B MECOM NUDT7 OXR1 PKIB PRKCE PTPRB SEMA3E SGSM2 SUPT3H TCF7L2 THSD7A TMEM181 TRIB2 TSC22D2 WLS YAP1 ZNF516

Column: 41467_2023_44380_MOESM4_ESM.xlsx-SupplData20_coloc_single_esGene-Unnamed_27
Caption: adjusts for confounding factors and tissue sample size (Methods, Supplementary Note 2 and Fig. **1**)  Supplementary Data
Genes (14): ABO ANAPC1 ANKH ATP5PF CADM1 EFEMP1 KLF5 LMO7 LPP PIGC SMAD6 TXNDC8 YAP1 ZNF516

Column: 41467_2023_44380_MOESM4_ESM.xlsx-SupplData20_coloc_single_esGene-Unnamed_32
Caption: adjusts for confounding factors and tissue sample size (Methods, Supplementary Note 2 and Fig. **1**)  Supplementary Data
Genes (8): ABO CALD1 CLIC5 CTTNBP2 GAS7 SEMA3E THSD7A TRIB2

Column: 41467_2023_44380_MOESM4_ESM.xlsx-SupplData20_coloc_single_esGene-Unnamed_35; 41467_2023_44380_MOESM4_ESM.xlsx-SupplData20_coloc_single_esGene-Unnamed_36
Caption: adjusts for confounding factors and tissue sample size (Methods, Supplementary Note 2 and Fig. **1**)  Supplementary Data
Genes (11): ABO ANKH CALD1 CLIC5 CTTNBP2 GAS7 LPP PIGC SEMA3E THSD7A TRIB2

Column: 41467_2023_44380_MOESM4_ESM.xlsx-SupplData20_coloc_single_esGene-Unnamed_41
Caption: adjusts for confounding factors and tissue sample size (Methods, Supplementary Note 2 and Fig. **1**)  Supplementary Data
Genes (45): ABCA1 ABO AFAP1 ANAPC1 ANGPT1 ANKH ANTXR1 BCAS3 BICC1 BTBD3 CADM1 CADM2 CALD1 CELF2 CLIC5 COL11A1 CTTNBP2 EFEMP1 FMNL2 FOXC1 GAS7 KLF5 LHPP LMO7 LMX1B LPP MECOM MYOC OXR1 PRKCE PTCD2 PTPRR RELN RUNX2 SMAD6 SMG6 SVEP1 TCF7L2 THADA THSD7A TMEM181 TRAPPC3 TRIB2 YAP1 ZNF516

Column: 41467_2023_44380_MOESM4_ESM.xlsx-Suppl_Data_22_retina_HiC_esQTLs-Unnamed_2
Caption: adjusts for confounding factors and tissue sample size (Methods, Supplementary Note 2 and Fig. **1**)  Supplementary Data
Genes (38): ADAMTS8 AFAP1 ATXN2 BCAS3 BICC1 CADM1 CADM2 CAV1 CELF2 COL11A1 FBXO32 KLF5 LMO7 LMX1B LOXL1 LPP MAPT ME3 MOV10 NPEPPS PLEKHA7 PRKCE RAPSN RERE RIC8B RSPO1 SLC2A12 SMAD6 SMG6 THSD7A TMCO1 TMEM181 TRAPPC3 TRIB2 TRIOBP TXNRD2 YAP1 ZNF638

Column: 41467_2023_44380_MOESM4_ESM.xlsx-Suppl_Data_23_POAG_EUR_specific-Unnamed_7
Caption: adjusts for confounding factors and tissue sample size (Methods, Supplementary Note 2 and Fig. **1**)  Supplementary Data
Genes (10): CDH11 EMID1 EXOC2 FERMT2 GMDS MICAL3 MYOC OVOL2 PKHD1 RALGPS1

Column: 41467_2023_44380_MOESM4_ESM.xlsx-Suppl_Data_25_MYOC_cond_eCAVIAR-Unnamed_17
Caption: adjusts for confounding factors and tissue sample size (Methods, Supplementary Note 2 and Fig. **1**)  Supplementary Data
Genes (16): C1orf105 DNM3 FMO1 FMO2 FMO3 FMO4 GORAB KIFAP3 METTL13 METTL18 PIGC PRRC2C PRRX1 SUCO TNFSF18 VAMP4

Column: 41467_2023_44380_MOESM4_ESM.xlsx-Suppl_Data_29_MendRand-Unnamed_1
Caption: adjusts for confounding factors and tissue sample size (Methods, Supplementary Note 2 and Fig. **1**)  Supplementary Data
Genes (312): AARS1 ABCA1 ABO ACAD10 ACBD4 ADAMTS8 ADGRB2 AFAP1 AGBL2 AGO4 AGPAT1 AIRIM ALDH2 ANAPC1 ANAPC7 ANGPT1 ANGPT2 ANGPTL2 ANKH ANKRD54 ANTXR1 ANXA11 AP2A2 AP5B1 AREL1 ARHGAP27 ARHGEF12 ARL17A ARL17B ASB1 ATF6B ATP5PF B3GNT9 B4GALNT4 BAG6 BHMT2 BICC1 BORA BRAP BRD2 C11orf58 C1orf122 C22orf23 C3orf18 C4A C4B C6orf15 CACNA2D2 CADM1 CADM2 CALD1 CAPZA1 CAV1 CAV2 CCDC117 CCHCR1 CD151 CDC14A CDH16 CDK10 CDKN2A CDKN2B CDSN CELF1 CEND1 CES2 CHEK2 CHID1 CHMP1A CLIC5 COG4 COL11A1 COL16A1 COL8A2 CRACR2B CRHR1 CTTNBP2 CYB561D2 CYP21A2 DAAM2 DBNDD1 DGKG DHRS7 DIO1 DLL1 DNALI1 DPEP1 DRC4 DYDC1 DYSF EFCAB13 EFEMP1 EHBP1L1 EHMT2 EIF3I EIF3L ELMO3 EMID1 EPS8L2 ETV7 EXOSC6 FAM180B FAM89B FANCA FCF1 FER FERMT2 FHL3 FLOT1 FLVCR2 FMNL1 FMNL2 FNDC4 FOLH1 FOXC1 GAB2 GALR3 GARNL3 GAS7 GATD1 GBGT1 GCAT GLIS1 GNAI2 GNGT2 GNL2 H1-0 HECTD4 HEMK1 HES6 HFE HHEX HLA-A HLA-B HLA-C HLA-DQA2 HLA-DRB1 HLA-F HLA-G HSCB HTRA3 HYAL1 IFRD2 IFT172 IFT54 INPP5B ITGB3 JAG1 KANSL1 KCNJ11 KHK KIF11 KLF5 KPNA6 KREMEN1 LHFPL2 LHPP LMO4 LMO7 LMX1B LOXL1 LPP LRRC37A LRRC37A2 LRWD1 LSMEM2 LTBP2 LTBP3 LYPLAL1 MADD MAP1B MAPT ME3 MEAF6 MECOM MNAT1 MOCS1 MOV10 MRPL33 MTCH2 MVB12B NAE1 NARS2 NCR3LG1 NELFE NMT1 NPC2 NPEPPS NR1H3 NRBP1 NSF NUCB2 NUDT7 NUP160 OXR1 PANO1 PCNX4 PDE6C PIBF1 PICK1 PIDD1 PIGC PKIB PLCE1 PLEKHA7 PLEKHM1 PNPLA2 PNPT1 POU2F3 POU5F1 PPP1R18 PPP4R3B PRKCE PRMT7 PROX2 PRRT1 PRSS23 PSMC3 PSORS1C2 PTPRB PTPRJ PXT1 RALGPS1 RAPSN RASSF1 RERE REXO4 RHOC RIC8B RIPK1 RNF149 RNF39 RORA RPLP2 RSPO1 RTL10 SACK1A SCAMP1 SCRN2 SEMA3B SEMA3E SF3A3 SFTA2 SGSM2 SH2D3C SIX6 SLC25A45 SLC2A12 SLC39A13 SLC7A6 SMAD6 SMPD3 SNIP1 SPATA2L SPI1 SPIRE2 ST7L STK38 STYX SUPT3H SURF1 TBC1D31 TBC1D4 TBC1D8 TBKBP1 TBPL1 TBX1 TCF12 TCF19 TCF7L2 TES TGFB3 THSD7A TIGD3 TLCD5 TMCO1 TMEM115 TMEM116 TMEM181 TMEM263 TMEM39B TNS1 TRIB2 TRIM26 TRIM27 TRIOBP TSC22D2 TSPAN14 TSPAN4 TTC28 TTLL5 TUSC2 TXNDC8 TXNRD2 USP35 UTP11 VARS2 VCAM1 VPS9D1 WHR1 WLS WNT2B WNT3 YAP1 YIF1A ZDHHC1 ZNF276 ZNF280D ZNF516 ZNF638 ZNF652 ZNRF3

Column: 41467_2023_44380_MOESM4_ESM.xlsx-SuppData39_SummaryTable_POAG_CA-Unnamed_5
Caption: adjusts for confounding factors and tissue sample size (Methods, Supplementary Note 2 and Fig. **1**)  Supplementary Data
Genes (142): ABO ACBD4 ADAMTS8 AFAP1 AIRIM ALDH2 AP5B1 AREL1 ARHGAP27 ARHGEF12 ARL17A ATP5PF BICC1 BORA C1orf122 C6orf15 CADM1 CADM2 CALD1 CAV2 CCDC117 CDC14A CDKN2A CELF1 CHEK2 CLIC5 COL11A1 COL8A2 CRHR1 CTTNBP2 DGKG DIO1 DYSF EFCAB13 EFEMP1 EHBP1L1 FAM89B FHL3 FLOT1 FLVCR2 FMNL1 FNDC4 GALR3 GAS7 GCAT GLIS1 H1-0 HECTD4 HLA-A HLA-C HLA-F HLA-G HSCB HTRA3 IFT172 INPP5B ITGB3 KANSL1 KHK KLF5 LHPP LMO4 LMO7 LMX1B LOC124902694 LOXL1 LPP LRRC37A LRRC37A2 LRWD1 LTBP2 LTBP3 MADD MAPT ME3 MOV10 MRPL33 MTCH2 MVB12B NMT1 NPC2 NPEPPS NRBP1 NSF NUCB2 NUDT7 PDE6C PIBF1 PIGC PKIB PLCE1 PLEKHA7 PLEKHM1 PPP1R18 PRKCE PROX2 PRSS23 PSMC3 RAPSN RERE RIC8B RORA RTL10 SACK1A SCRN2 SEMA3E SEPTIN7 SF3A3 SGSM2 SLC25A45 SLC2A12 SLC39A13 SMAD6 TBC1D31 TBKBP1 TBPL1 TCF12 TGFB3 THSD7A TIGD3 TLCD5 TMCO1 TMEM116 TMEM181 TMEM263 TRIB2 TRIM26 TRIOBP TSC22D2 TTC28 TTLL5 TXNDC8 TXNRD2 UTP11 VARS2 VCAM1 WLS WNT2B YAP1 YIF1A ZNF280D ZNF638

Column: 41467_2023_44380_MOESM4_ESM.xlsx-SuppData39_SummaryTable_POAG_CA-Unnamed_6
Caption: adjusts for confounding factors and tissue sample size (Methods, Supplementary Note 2 and Fig. **1**)  Supplementary Data
Genes (142): ABO ACBD4 ADAMTS8 AFAP1 AIRIM ALDH2 AP5B1 AREL1 ARHGAP27 ARHGEF12 ARL17A ATP5PF BICC1 BORA C1orf122 C6orf15 CADM1 CADM2 CALD1 CAV2 CCDC117 CDC14A CDKN2A CELF1 CHEK2 CLIC5 COL11A1 COL8A2 CRHR1 CTTNBP2 DGKG DIO1 DYSF EFCAB13 EFEMP1 EHBP1L1 FAM89B FHL3 FLOT1 FLVCR2 FMNL1 FNDC4 GALR3 GAS7 GCAT GLIS1 H1-0 HECTD4 HFE HLA-A HLA-C HLA-F HLA-G HSCB HTRA3 IFT172 INPP5B ITGB3 KANSL1 KHK KLF5 LHPP LMO4 LMO7 LMX1B LOXL1 LPP LRRC37A LRRC37A2 LRWD1 LTBP2 LTBP3 MADD MAPT ME3 MOV10 MRPL33 MTCH2 MVB12B NMT1 NPC2 NPEPPS NRBP1 NSF NUCB2 NUDT7 PDE6C PIBF1 PIGC PKIB PLCE1 PLEKHA7 PLEKHM1 PPP1R18 PRKCE PROX2 PRSS23 PSMC3 RAPSN RERE RIC8B RORA RTL10 SACK1A SCRN2 SEMA3E SF3A3 SGSM2 SLC25A45 SLC2A12 SLC39A13 SMAD6 TBC1D31 TBKBP1 TBPL1 TCF12 TGFB3 THSD7A TIGD3 TLCD5 TMCO1 TMEM116 TMEM181 TMEM263 TRIB2 TRIM26 TRIOBP TSC22D2 TTC28 TTLL5 TXNDC8 TXNRD2 UTP11 VARS2 VCAM1 WLS WNT2B YAP1 YIF1A ZNF280D ZNF638 ZNRF3

Column: 41467_2023_44380_MOESM4_ESM.xlsx-SuppData40_SummaryTable_POAG_EU-Unnamed_5
Caption: adjusts for confounding factors and tissue sample size (Methods, Supplementary Note 2 and Fig. **1**)  Supplementary Data
Genes (71): ABCA1 ALDH2 ANGPTL2 ANKH ARHGEF12 CADM2 CAV2 CCDC117 CDKN2A CDKN2B CHEK2 CLIC5 COL11A1 CTTNBP2 DGKG DHRS7 DNALI1 EFEMP1 EMID1 ETV7 FLOT1 GARNL3 GAS7 GNL2 HLA-A HLA-F HLA-G HSCB KANSL1 LMO7 LMX1B LOXL1 LRRC37A LRRC37A2 MAPT ME3 MEAF6 MNAT1 NSF PCNX4 PNPT1 POU2F3 PPP4R3B PRSS23 PXT1 RALGPS1 RNF39 RORA RSPO1 RTL10 SEMA3E SH2D3C SIX6 SLC2A12 SNIP1 STK38 TBPL1 TCF12 TLCD5 TMCO1 TMEM116 TRIB2 TRIM26 TRIM27 TTC28 TXNRD2 UTP11 VCAM1 WNT3 ZNF280D ZNRF3

Column: 41467_2023_44380_MOESM4_ESM.xlsx-SuppData40_SummaryTable_POAG_EU-Unnamed_6
Caption: adjusts for confounding factors and tissue sample size (Methods, Supplementary Note 2 and Fig. **1**)  Supplementary Data
Genes (72): ABCA1 ALDH2 ANGPTL2 ANKH ARHGEF12 CADM2 CAV2 CCDC117 CDKN2A CDKN2B CHEK2 CLIC5 COL11A1 CTTNBP2 DGKG DHRS7 DNALI1 EFEMP1 EMID1 ETV7 FLOT1 GARNL3 GAS7 GNL2 HFE HLA-A HLA-F HLA-G HSCB KANSL1 LMO7 LMX1B LOXL1 LRRC37A LRRC37A2 MAPT ME3 MEAF6 MNAT1 NSF PCNX4 PNPT1 POU2F3 PPP4R3B PRSS23 PXT1 RALGPS1 RNF39 RORA RSPO1 RTL10 SEMA3E SH2D3C SIX6 SLC2A12 SNIP1 STK38 TBPL1 TCF12 TLCD5 TMCO1 TMEM116 TRIB2 TRIM26 TRIM27 TTC28 TXNRD2 UTP11 VCAM1 WNT3 ZNF280D ZNRF3

Column: 41467_2023_44380_MOESM4_ESM.xlsx-Suppl_Data_41_Summary_table_IOP-Unnamed_5
Caption: adjusts for confounding factors and tissue sample size (Methods, Supplementary Note 2 and Fig. **1**)  Supplementary Data
Genes (199): AARS1 ABO ACAD10 ADGRB2 AFAP1 AGBL2 AGO4 AGPAT1 ALDH2 ANAPC1 ANAPC7 ANGPT1 ANGPT2 ANGPTL2 ANKH ANKRD54 ANTXR1 ANXA11 AP2A2 ARHGEF12 ARL17A ARL17B ASB1 ATF6B B3GNT9 B4GALNT4 BAG6 BHMT2 BRAP BRD2 C11orf58 C22orf23 C3orf18 C4A C4B C6orf15 CACNA2D2 CAPZA1 CAV1 CAV2 CCHCR1 CD151 CDH16 CDK10 CDSN CELF1 CEND1 CES2 CHID1 CHMP1A COG4 COL16A1 COL8A2 CRACR2B CRHR1 CTTNBP2 CYB561D2 CYP21A2 DAAM2 DBNDD1 DGKG DLL1 DNALI1 DPEP1 DRC4 DYDC1 EHMT2 EIF3I EIF3L ELMO3 EMID1 EPS8L2 EXOSC6 FAM180B FANCA FCF1 FER FERMT2 FMNL2 FOLH1 FOXC1 GAB2 GALR3 GAS7 GATD1 GBGT1 GCAT GNAI2 GNGT2 GNL2 H1-0 HECTD4 HEMK1 HES6 HHEX HLA-B HLA-DQA2 HLA-DRB1 HYAL1 IFRD2 IFT54 JAG1 KANSL1 KCNJ11 KIF11 KLF5 KPNA6 KREMEN1 LHFPL2 LMO4 LMO7 LMX1B LPP LRRC37A LRRC37A2 LSMEM2 LTBP2 LYPLAL1 MAP1B MAPT ME3 MEAF6 MECOM MOCS1 MOV10 MTCH2 NAE1 NARS2 NCR3LG1 NELFE NPC2 NR1H3 NSF NUCB2 NUDT7 NUP160 OXR1 PICK1 PIDD1 PNPLA2 POU5F1 PRMT7 PROX2 PRRT1 PRSS23 PSORS1C2 PTPRB PTPRJ RALGPS1 RAPSN RASSF1 REXO4 RHOC RIPK1 RNF149 RORA RPLP2 RTL10 SCAMP1 SEMA3B SEMA3E SFTA2 SLC39A13 SLC7A6 SMPD3 SNIP1 SPATA2L SPI1 SPIRE2 ST7L STYX SUPT3H SURF1 TBC1D4 TBC1D8 TBX1 TCF19 TCF7L2 TES THSD7A TLCD5 TMCO1 TMEM115 TMEM39B TNS1 TRIOBP TSPAN14 TSPAN4 TUSC2 TXNRD2 USP35 VARS2 VPS9D1 WHR1 WNT3 ZDHHC1 ZNF276 ZNF516 ZNF652

Column: 41467_2023_44380_MOESM4_ESM.xlsx-Suppl_Data_41_Summary_table_IOP-Unnamed_6
Caption: adjusts for confounding factors and tissue sample size (Methods, Supplementary Note 2 and Fig. **1**)  Supplementary Data
Genes (200): AARS1 ABO ACAD10 ADGRB2 AFAP1 AGBL2 AGO4 AGPAT1 ALDH2 ANAPC1 ANAPC7 ANGPT1 ANGPT2 ANGPTL2 ANKH ANKRD54 ANTXR1 ANXA11 AP2A2 ARHGEF12 ARL17A ARL17B ASB1 ATF6B B3GNT9 B4GALNT4 BAG6 BHMT2 BRAP BRD2 C11orf58 C22orf23 C3orf18 C4A C4B C6orf15 CACNA2D2 CAPZA1 CAV1 CAV2 CCHCR1 CD151 CDH16 CDK10 CDSN CELF1 CEND1 CES2 CHID1 CHMP1A COG4 COL16A1 COL8A2 CRACR2B CRHR1 CTTNBP2 CYB561D2 CYP21A2 DAAM2 DBNDD1 DGKG DLL1 DNALI1 DPEP1 DRC4 DYDC1 EHMT2 EIF3I EIF3L ELMO3 EMID1 EPS8L2 EXOSC6 FAM180B FANCA FCF1 FER FERMT2 FMNL2 FOLH1 FOXC1 GAB2 GALR3 GAS7 GATD1 GBGT1 GCAT GNAI2 GNGT2 GNL2 H1-0 HECTD4 HEMK1 HES6 HHEX HLA-B HLA-DQA2 HLA-DRB1 HYAL1 IFRD2 IFT54 JAG1 KANSL1 KCNJ11 KIF11 KLF5 KPNA6 KREMEN1 LHFPL2 LMO4 LMO7 LMX1B LPP LRRC37A LRRC37A2 LSMEM2 LTBP2 LYPLAL1 MAP1B MAPT ME3 MEAF6 MECOM MOCS1 MOV10 MTCH2 NAE1 NARS2 NCR3LG1 NELFE NPC2 NR1H3 NSF NUCB2 NUDT7 NUP160 OXR1 PANO1 PICK1 PIDD1 PNPLA2 POU5F1 PRMT7 PROX2 PRRT1 PRSS23 PSORS1C2 PTPRB PTPRJ RALGPS1 RAPSN RASSF1 REXO4 RHOC RIPK1 RNF149 RORA RPLP2 RTL10 SCAMP1 SEMA3B SEMA3E SFTA2 SLC39A13 SLC7A6 SMPD3 SNIP1 SPATA2L SPI1 SPIRE2 ST7L STYX SUPT3H SURF1 TBC1D4 TBC1D8 TBX1 TCF19 TCF7L2 TES THSD7A TLCD5 TMCO1 TMEM115 TMEM39B TNS1 TRIOBP TSPAN14 TSPAN4 TUSC2 TXNRD2 USP35 VARS2 VPS9D1 WHR1 WNT3 ZDHHC1 ZNF276 ZNF516 ZNF652

Column: 41467_2023_Article_44380.nxml--Nearest_Gene_s
Caption: at least one eQTL and/or sQTL based on eCAVIAR and/or enloc: 60% (76) of **1**  List of high-confidence colocalizing expression and splicing QTLs with POAG and IOP GWAS loci–TMCO1-AS1PRSS23DGKGKANSL1, LRRC37A2, LRRC37ACOL8A2MEAF6PSMC3NPC2SLC2A12
Genes (19): ABO ADAMTS8 AFAP1 CALD1 CAV1 CHEK2 DGKG GAS7 LMX1B LOXL1 LPP MAPT ME3 MYOC RAPSN SLC2A12 TCF12 TRAPPC3 TRIB2

Column: 41467_2023_Article_44380.nxml--Colocalizing_retina_eQTL_eCAVIAR
Genes (7): COL8A2 DGKG MEAF6 NPC2 PRSS23 PSMC3 SLC2A12
